Paper: PMC6026950
Gene lists read by software from the paper's tables and supplementary files (Rummagene). Names were converted to human gene symbols, whatever the organism studied; row order is not kept.

Column: MOL2-12-1188-s011.xlsx-U87-Table_S3
Caption: cell lines or tumors with a smaller number common to both (Fig. S6, Table **S3**)  Table S3. List of differentially expressed genes regulated by TW in U87MG cells in vivo and in vitro  Click here for additional data file
Genes (337): ABCA13, ABCA3, ABCC3, ACP3, ACTA2, ACTG2, ADA, ADAM19, ADAMTS12, ADAMTS14, ADAMTS9, ADCY8, ADGRA2, AFP, ALDH1A3, APLN, ARHGAP31, ARHGDIB, ARHGEF37, ARID5A, ARTN, ASIC1, ASPHD1, ASPHD2, ASS1, ATOH8, ATP9A, BAHCC1, BDKRB1, BDKRB2, BEGAIN, BGN, BMF, BST1, C11orf96, C12orf60, C3orf80, C6orf52, CA9, CACHD1, CACNA1C, CACNA2D3, CALHM5, CCL2, CCL26, CCN4, CCNG2, CCR1, CD248, CD40, CDH23, CDX1, CH25H, CHI3L1, CHODL, CHRDL1, CHRNA1, CILP, CIMAP3, CKB, CLMN, CLVS2, CMKLR1, CNGA3, COL1A1, COL3A1, COL4A1, COL4A2, COL5A1, COL5A2, COL6A2, COL7A1, CSRNP1, CTHRC1, CXADR, CYP26B1, CYP27C1, CYSLTR1, CYSLTR2, DAB2IP, DCN, DDAH1, DDIT4L, DENND3, DEPP1, DGKI, DHRS13, DIRAS3, EFNB1, EGR2, ELAPOR1, ELN, EMCN, EMILIN1, EMILIN2, ENPP2, EPB41L4B, EPHA7, EPSTI1, ERFE, ERMN, F2RL1, F3, FAP, FBLIM1, FBLN7, FBXO43, FGF13, FHL1, FHL3, FIBIN, FLRT2, FOXS1, FUCA1, GAS6, GASK1B, GLCCI1, GLT8D2, GLUL, GPM6A, GPR137B, GPR68, GPRC5C, GREB1, GRIK2, GUCY1A1, GUCY1A2, H2BC11, H4C8, HAS1, HBEGF, HES1, HEY1, HIF3A, HMCN2, HPGD, HSPA12A, HSPB8, ICAM5, IGFBP3, IGFBP4, IGFBP5, IGFBP7, IL11, IL13RA2, IL33, IL6, IL6R, IL7R, ILDR2, IRAG1, ISLR, ITGA11, ITGA5, JAG1, JAKMIP2, JCAD, JUP, KCND1, KCNE4, KCNN3, KCNS3, KERA, KIF21B, KLF4, KREMEN1, KRT19, KRT79, KRT80, LAMA4, LBH, LDLR, LHX2, LOX, LOXL2, LRRC15, LRRK1, LRRN4CL, LUM, LYVE1, MAML3, MARCKSL1, MCTP2, MDFI, MGP, MICAL2, MMP13, MMP14, MMP28, MMP9, MRAS, MRC2, MRGPRF, MSC, MSRB3, MX2, MXRA8, MYL9, MYLK2, MYO1B, MYO1D, NBL1, NCAM1, NCOR2, NEURL1B, NFATC2, NGEF, NID1, NMU, NOTCH3, NPTXR, NR0B1, NUDT11, OGN, OLFM2, OTOGL, PAPPA, PAPSS2, PARD6A, PCOLCE2, PDGFRB, PDK4, PGAP4, PGF, PIANP, PIK3IP1, PKNOX2, PLA2R1, PLAU, PLAUR, PLD4, PLEKHG4B, PLIN1, PLOD2, PLXDC1, PLXNA1, PLXNA4, PMEPA1, PODNL1, POSTN, PPARGC1A, PPL, PRF1, PRKAR2B, PROX1, PRRT2, PSCA, PTHLH, PTK7, PTPRE, PTPRS, PXYLP1, RASSF9, RCAN1, RCAN2, RCN3, REEP1, RFTN1, RHOJ, RNF152, RNF157, RPS6KA2, S1PR2, S1PR3, SCUBE3, SDC2, SEC14L5, SEL1L3, SEMA3D, SEMA6B, SERPINE1, SERPINF1, SESN3, SEZ6L2, SFRP4, SGCD, SH3BP1, SH3TC2, SLC16A4, SLC22A17, SLC26A4, SLC29A3, SLC2A12, SLC2A6, SLC6A7, SLC7A8, SMCO4, SNAI1, SORCS2, SOX5, SPHK1, SPOCK3, SRGAP3, SRPX2, SUSD2, SYNDIG1, SYNE3, SYNPO, SYT7, TBC1D8, TCIM, TENM2, TES, TGFB3, TGFBI, THSD1, THY1, TLCD3B, TLR4, TMEM119, TMEM273, TMEM45A, TMEM54, TMEM71, TMT1A, TNFAIP6, TNFRSF11B, TNFSF10, TNFSF13B, TNFSF4, TNFSF9, TRIB1, TRPA1, TSKU, TSPAN9, ULBP2, VCAM1, VSTM4, WFDC1, WNT5A, ZBED3, ZFP90, ZIC2, ZNF385B, ZNF395, ZNF469, ZNF474

Column: MOL2-12-1188-s011.xlsx-U87-Unnamed_4
Genes (36): BOC, C1S, CD33, CHN1, COL10A1, COL5A3, COL6A1, CRISPLD1, CXCL8, DIO2, DIRAS1, DKK3, ELMO1, FEZ1, GABRG3, HAS2, HCLS1, IGDCC4, ITGA6, KIAA0040, LRRC17, MAGEA1, MAGEA6, MEGF10, NCAPD2, NNMT, OLFML3, PLEKHG3, PLXND1, PRSS23, QPRT, STRA6, TIMP3, TMEM98, TXNIP, ZNF883

Column: MOL2-12-1188-s011.xlsx-U87-Unnamed_8
Genes (88): ABI3BP, ADAMTS18, ANO5, ANXA10, APOE, ARRDC4, BAMBI, C1R, CCDC152, CNTROB, COL12A1, CSF2, CSF3, CXCL1, CXCL2, CXCL3, CXCL5, CYRIA, DMKN, DOCK4, DYDC2, EDA2R, EFEMP1, EGR1, ELFN2, ERV3-1, ESM1, FAM216B, FPR2, FRMD7, FZD4, GALNT15, GALNT9, GDPD5, GPNMB, GPX3, H2AZ2, HSBP1L1, ICAM1, IGFN1, IL1B, INSYN2B, KCNAB3, KLHL13, LCN9, LIF, LONRF2, LRFN5, LSAMP, MEIS1, MEST, MFAP4, MMP1, MMP3, NHSL2, NMB, PCOLCE, PDE10A, PHIP, PI3, PKDCC, PODXL, POLR3GL, PROS1, PRSS3, PTPRF, RPA4, RYR2, SBSN, SELENOP, SEMA3B, SEMA6D, SERPINB2, SERPIND1, SLC7A5, SLIT2, SP140, SRGN, TEK, TMEM156, TRAPPC1, UNC5B, XCR1, ZNF138, ZNF273, ZNF430, ZNF608, ZSWIM5
